Paper: PMC8261504 (part 146 of 183)
Source: Rummagene, which extracts columns of genes from supplementary tables. Genes are given as human symbols even where the study used another organism, and not in the table's order.

Column: ADVS-8-2101458-s006.xlsx-S_Table_8_1_TCGA-Unnamed_242
Caption: Supporting Table 8.1  Click here for additional data file
Genes (453): ABCB10, ABCC2, ABCC6, ABCG2, ACTR2, ADAM17, ADCY8, ADGRB2, ADGRG1, ADM5, AIFM2, ALDOA, ANGPTL4, ANKRD55, ANP32A, ANXA11, AOX1, APOBR, APOC1, APOD, AREG, ARF6, ARHGDIB, ARHGEF18, AS3MT, ASB13, ASPM, ASS1, ATAT1, ATG16L2, ATM, ATP13A3, ATP7A, ATR, B3GALT6, B4GALT4, BAG5, BAHCC1, BDKRB2, BEX5, BID, BLM, BLNK, BMAL1, BMP2K, BMPR1B, BNC1, BPGM, BRD3OS, C16orf46, C3, C6orf120, CABLES1, CADM2, CANT1, CAP2, CAPNS1, CAPRIN1, CAV2, CCDC86, CCN2, CCND3, CD19, CD200, CD44, CDC25A, CDC42BPA, CDCA5, CDCA7, CDH1, CELA2B, CELSR2, CEP95, CHML, CHRD, CHRNB4, CHRNG, CLDN4, CLEC3B, CLIC3, CLMN, CMPK1, CNKSR3, COA6, COCH, COL5A1, COL9A3, COMMD4, COPS3, CTNNAL1, CTTNBP2NL, CWC27, CYP17A1, CYP3A4, CYP4F11, CYREN, DACT2, DCST2, DDR1, DDX10, DECR1, DELE1, DEPTOR, DESI2, DGKA, DHRS3, DLC1, DMAC2L, DMRTA1, DNAJC15, DNAJC17, DNAJC9, DNM3, DNMT1, DPYD, DUSP1, DUSP29, DUSP3, DUSP5, EBI3, EFHD2, EFR3A, EHD1, EIF1AX, EIF2S1, EIF2S3, EIF3I, ELFN1, ELOC, EPB41L3, ESRRG, ETNK2, ETS2, ETV5, FAH, FAM3A, FAM43A, FAR1, FBP1, FBXO21, FGD1, FGD3, FKBP11, FKBP1A, FLII, FLT3, FNBP4, FOXA1, FOXC1, FOXF1, FPR2, FYN, G6PC3, GABARAPL2, GADD45B, GAL, GALNT3, GATA3, GCAT, GIMAP8, GLA, GNAI1, GNG2, GOLIM4, GPAM, GPC1, GPSM3, GRSF1, GSN, GSTA3, H2AJ, H2BC13, HBP1, HERC2, HOMER3, HPS1, HSD17B8, HSP90B1, HSPH1, ID1, IFNGR1, IL17RD, IMPDH1, IRX4, ITGA7, ITGB3BP, IVD, IVNS1ABP, JUNB, KCNAB1, KCNMA1, KDM5B, KHSRP, KIAA1549L, KIF11, KLHDC2, KPNA5, KRT14, KTN1, KYNU, LAMA2, LBR, LCORL, LEFTY1, LEPR, LIAS, LIX1, LMNB1, LMOD1, LOX, LRBA, LRFN4, LRSAM1, LYZ, MAGED2, MAGEH1, MAL, MAP3K20, MAP7D1, MATCAP2, MB, MBTPS2, MCCC2, MCM7, MCPH1, MED14, MELK, MICA, MIS18A, MKX, MMP10, MNMIP1, MRE11, MRPL18, MRPS16, MRTFB, MSC, MSH2, MSR1, MSX2, MUC1, MYB, MYBPC2, MYDGF, MYH1, MYLIP, NAALAD2, NADSYN1, NAGS, NAP1L1, NAT1, NDC1, NDUFB3, NEDD4, NEU1, NF2, NFE2L3, NICOL1, NKAIN3, NKX3-2, NLN, NME1, NME4, NOL7, NPR2, NR0B1, NR3C1, NRF1, NSA2, NSMF, NT5C3A, NUDT18, NUF2, NUP98, OAT, OR4K13, OR51B6, OTC, OTX1, P2RY11, PAQR4, PARD6B, PCDHGC5, PDE12, PDE8B, PDGFA, PDGFRL, PELI3, PFKFB2, PHEX, PI15, PITX2, PKD2, PLA2G12B, PLAAT4, PLEKHA1, PLGLB2, PLXND1, PPA2, PPARGC1A, PRDM2, PRKAG1, PRKAG2, PRKCD, PRKCQ, PRODH, PSAT1, PSMD3, PSME1, PSME4, PSMG1, PTAFR, PTCH1, PTGS1, PTMA, PTPN21, PTPRB, PTPRD, PUSL1, QPRT, QRFPR, QSOX2, RAB18, RABIF, RARS1, RCN2, RESF1, REXO2, RFC5, RFFL, RGS16, RIN2, RMDN1, RNF115, RPGR, RPL10A, RUNX1T1, RUNX3, RXRA, RXRG, RYBP, S100A13, S100A4, S100A9, SAP30, SDAD1, SEPHS2, SERBP1, SERPINE2, SFPQ, SFXN1, SGPL1, SH2D4A, SHOX2, SIRAL1, SKAP2, SLC16A7, SLC25A13, SLC25A15, SLC26A4, SLC2A1, SLC2A4RG, SLC38A1, SLC39A6, SLC5A1, SLC9A8, SLCO2A1, SMAD4, SMARCA1, SMC5, SMIM13, SMYD5, SNRPA, SNRPC, SOCS5, SPAG9, SPANXC, SPESP1, SPIN4, SPTBN1, SQLE, SREK1, SRPX, SRSF1, ST3GAL1, STC2, STEAP4, STK38L, STMN1, STMN3, STX5, SUZ12, SYNCRIP, SYNJ2BP, SYT7, TACR2, TAF1A, TCF7L1, TCFL5, TEX15, TFF1, TGM3, THOP1, TK1, TLN1, TMEM174, TMEM234, TMSB10, TNFRSF10C, TNFRSF11A, TNFRSF11B, TNFRSF21, TNKS2, TNNI2, TOMM7, TRAIP, TRIP10, TROAP, TSPAN3, TTYH3, TUBB, TUBB2B, TXN, U2SURP, UBR4, UCK1, UNC5C, UPF3B, UQCRC1, UTP14A, VEZF1, VPS8, WDCP, WDR25, WEE1, WIPI1, WLS, WNT2, WWTR1, YES1, YLPM1, YOD1, ZC3H6, ZCCHC4, ZER1, ZFP36L1, ZFR2, ZIC3, ZNF12, ZNF239, ZNF567, ZNF573, ZNF841

Column: ADVS-8-2101458-s006.xlsx-S_Table_8_1_TCGA-Unnamed_243
Caption: Supporting Table 8.1  Click here for additional data file
Genes (443): A2M, AAMP, ABCB9, ACADSB, ACOT7, ACOT9, ACTA2, ACVR1B, ADARB1, ADCK1, AGGF1, AHCY, AKAP13, ALAS1, AMD1, ANKRD29, ANKS6, AP1S2, AP1S3, AP3S2, APOM, APPBP2, AREG, ARHGEF10, ARHGEF3, ARHGEF9, ARIH1, ARMH3, ASTN2, ATF1, ATP11B, ATP1A1, ATP9B, B3GNT7, B4GALT5, BACE1, BAG2, BCCIP, BCLAF1, BPI, BRICD5, BTD, C1R, C1orf198, CAB39L, CABLES2, CACNA1C, CALCRL, CALD1, CARD6, CARD9, CASP2, CBX7, CCDC6, CCK, CCN2, CCNB2, CCND1, CCR2, CD72, CD8A, CDC25A, CDC42BPB, CDC42EP4, CDH16, CDK14, CDKL5, CDKN1C, CDKN2A, CEBPB, CELA2B, CELA3A, CENPQ, CETN3, CFH, CHI3L1, CHL1, CHRNE, CIB1, CKAP2, CLCA2, CLCN1, CLDN11, CLMP, CLN8, CMKLR1, CNTNAP3, COIL, COL5A1, COL5A2, COL5A3, CORO2A, COX17, CREB1, CREBBP, CREM, CSF3, CST3, CST6, CTCF, CTSD, CXCL6, CYB5B, CYP1B1, CYP7B1, CYTH3, DCAF6, DDIT3, DHCR24, DHCR7, DHH, DHX32, DISP1, DLC1, DNAJB11, DNAJB9, DOCK8, DPP10, DPP7, DPYD, DYRK1A, E2F8, EDRF1, EEF1D, EFHD2, EGR1, ELANE, ELN, EMC1, EMCN, EMILIN1, ENAH, ENPP1, ENTREP2, EPC1, F13A1, FAM81B, FBLN7, FBP1, FBP2, FGF22, FKBP7, FLNB, FPR3, FRMD4A, FSCN1, FUNDC1, FXR2, G3BP1, GALK1, GALNT7, GAR1, GCLM, GDAP1, GDI1, GGH, GIMAP6, GJA1, GM2A, GMNN, GNA12, GNE, GOLGA3, GSR, GSS, GSTK1, GTPBP3, H1-6, H2BC11, HAPLN1, HAS2, HDAC4, HDAC8, HDAC9, HEMGN, HGH1, HIP1, HJURP, HMGB2, HMOX1, HNMT, HNRNPC, HNRNPL, HNRNPR, HOXD13, HSPB1, ICAM2, ICMT, ID1, IDO1, IER2, IFNAR2, IFTAP, IGFBP1, IGFBP2, IGFBP4, IL4I1, IL9R, ING3, INHBB, INPP5D, INTS6, IPO13, IRAG2, ITGB1, ITPK1, ITPKC, ITPRIPL2, JAZF1, JOSD1, KANK1, KCNA6, KCNS3, KIFBP, KIR2DL1, KL, KLF3, KLHL6, KLK3, KMT5B, KRT15, KRT72, KRTAP19-7, KRTAP3-1, KYAT3, LAMA3, LAPTM5, LARGE1, LARP4, LARP7, LDLR, LEF1, LEFTY2, LGALS3BP, LHFPL2, LIF, LIPC, LIPG, LITAF, LOXL4, LPCAT3, LPXN, LRRC34, LRRC41, LRRC59, LTB, LZTR1, MACROD2, MAGEF1, MAK16, MAPK1, MCM4, MCM5, MDH2, MFGE8, MIS12, MMAA, MRPL47, MRPS18A, MRPS35, MRTO4, MT1E, MTHFD2L, MTOR, MYBL1, MYL6, MYO1C, NAV2, NAV3, NCAPG, NECAP1, NELFE, NEUROD2, NFIB, NFKBIA, NICN1, NPM1, NQO2, NRP1, NSD1, NT5C, NUCLEOLIN, NUMB, OCRL, OR4D10, OR4K17, OSR2, P3H3, PACRG, PALLD, PALS1, PCBP2, PCDHA3, PCYT1A, PDAP1, PDE5A, PDHA1, PELI1, PFDN1, PGD, PIGG, PIGR, PIK3R4, PKHD1L1, PKIG, PKP1, PLA2G4A, PLTP, PMAIP1, POLA2, POLR2L, PPA1, PPL, PPP2R5C, PRDM6, PSMD4, RAB14, RAB5B, RALGPS2, RAMP1, RASGRP2, RBBP8, RBM47, RFC2, RFC5, RNASEH2A, RNF44, RNPS1, RPL23A, RPL30, RTRAF, RYR3, SAA1, SAXO6, SBNO2, SC5D, SCAF4, SCML4, SCUBE2, SDC1, SEC14L1, SEPSECS, SERAC1, SERPINC1, SHISA2, SKOR1, SLC16A11, SLC1A5, SLC25A22, SLC25A3, SLC2A1, SLC33A1, SLC35D1, SLC35E1, SLC38A2, SLC60A1, SLC6A14, SLC7A11, SLITRK5, SMC1A, SMCO4, SNN, SNRK, SNX6, SOX12, SPATA7, SPINT2, SPIRE1, SPP1, SPSB4, SPTLC1, SQLE, SREK1IP1, SRGAP3, SRPK1, SRSF5, SSBP1, SSR4, SSX5, STX7, STXBP1, SULT2B1, SUSD4, SYNE2, SYNJ1, SYNRG, SYTL2, TAF1B, TAF7, TAGLN2, TAPBPL, TBL3, TBX1, TFAM, TGIF2, TGM4, TMCC1, TMEM154, TMEM230, TMEM45A, TMEM47, TMEM54, TOP6BL, TOPBP1, TPD52L1, TRAPPC6A, TREM1, TRIM62, TRIP13, TRPC6, TSPAN1, TSTD1, TTK, TTL, TUBB2A, TUT7, UBASH3B, UBE2D1, UBE2L3, UCK2, UFD1, ULK2, UPF3A, UQCRB, USP12, USP18, USP34, UVSSA, VAT1, VDAC1, VLDLR, VSTM2L, WDR33, XBP1, YWHAB, ZFP62, ZNF14, ZNF165, ZNF362, ZNF444, ZNF503, ZNF821, ZNF91

Column: ADVS-8-2101458-s006.xlsx-S_Table_8_1_TCGA-Unnamed_244
Caption: Supporting Table 8.1  Click here for additional data file
Genes (445): ABCB7, ABCC8, ABCF2, ABLIM1, ACO1, ADGRA3, AGPAT3, AK2, AKR1C2, ANKDD1A, AOX1, AP1S2, APBB2, APOA1, ARG1, ARHGAP1, ARHGEF3, ARL4C, ARSB, ASAP1, ASF1A, ATF7IP, ATM, ATP13A2, ATP5MC2, ATP6AP2, AURKB, B3GALNT1, B4GALT5, B4GALT6, BACE2, BAMBI, BARD1, BCL2L11, BEST2, BET1, BLNK, BSPRY, C1S, C1orf210, C7, CACNA1A, CAD, CAND2, CANX, CCL2, CCL20, CD200, CD22, CD93, CDC27, CDC50A, CDH22, CDK7, CDYL, CELA3B, CENPH, CENPM, CENPV, CEP70, CERS6, CHD9, CHI3L1, CHMP3, CHN1, CHST2, CIITA, CLCN5, CLDN5, CLIC2, CNN1, COBLL1, COL1A1, COL5A3, COL8A2, COX17, COX8C, CPLANE2, CREG1, CTNNBL1, CTNND1, CTRL, CXCL8, CXCR1, CYBA, CYRIA, DAB2IP, DDIT4, DDOST, DHCR24, DHFR, DHODH, DHX29, DLC1, DMBT1, DNAJC3, DOK1, DPF2, DST, DUSP5, DUSP8, DYRK1A, EDARADD, EFCAB14, EIF1, EIF2AK1, EIF2S2, EIF3B, EMD, EML5, ENO3, EOLA1, ERBB2, ESPL1, EZR, FABP5, FAM135A, FAM76B, FAM78A, FASTK, FBXO32, FCER1A, FGF4, FOXF2, FOXJ1, FRY, FUT4, FYB1, FZD2, FZD4, G6PC3, GABRD, GALNT17, GAS1, GBF1, GDF7, GFOD1, GIPC1, GLIPR1, GNAS, GOLGA2, GPHN, GPX4, GRID1, GRM6, GSTM1, GTF3C1, GTSE1, GXYLT1, GZMB, H2AJ, HAUS6, HDAC1, HEBP1, HEXIM1, HLA-A, HLA-C, HOOK2, HOXB4, HPD, HPRT1, HSD17B8, HSPA8, HTRA1, HYCC2, HYOU1, IFRD1, IFT172, IL13RA1, IL1RAP, IL2RB, IL2RG, INAVA, INHBA, INHBE, INPP5J, INSR, IRAG2, IRF8, IRF9, IRS1, ISCA1, ITGA8, ITPRIP, IVD, JAG1, KCNK1, KCNU1, KDM4D, KITLG, KLF3, KLF7, KLHL21, KRT1, KRT7, KRTAP4-7, LAG3, LAMA4, LAMA5, LCAT, LEMD1, LEP, LGALS2, LHPP, LMBR1L, LMNB1, LMO2, LPL, LRG1, LRP2BP, LRP4, LRRC15, LRRC52, MAP1LC3B, MAP2K1, MAP2K6, MAP3K5, MAP7, MAPK3, MARK3, MASTL, MCL1, MDC1, MDH2, ME2, MED24, MEIS2, MFAP1, MGAT3, MGP, MIA, MLXIP, MORN4, MRPL24, MUC5B, MYH10, MYOF, MZT1, NCALD, NCAPH, NDC80, NDUFV1, NEDD8, NEDD9, NFATC2IP, NFE2, NFIA, NFIC, NFKBIB, NFYA, NREP, NRP2, NRTN, NUCLEOLIN, NVL, NXPH3, OPN3, OR4N5, OR5AN1, ORC2, OSBP, OSR1, OSTM1, PAM, PARP1, PCNX3, PDCD4, PDE4C, PDGFB, PDGFC, PDGFRA, PFN1, PIGX, PKP4, PLA2G4C, PLAAT4, PLAUR, PLCB1, PLEKHA5, PLP1, PLXDC1, PNP, PNPLA7, POLA2, POLH, POPDC3, PPM1K, PPP2R5A, PRCP, PRIM1, PRKD1, PRLR, PRMT2IP, PRPF38A, PRPS1, PRSS23, PSD4, PSMA5, PSMC1, PSMD5, PSMG1, PSORS1C2, PTBP1, PTCH1, PTGER4, PTPN11, PTX3, RABGAP1, RACK1, RAP1GAP, RBMS2, RCC2, RELN, RERE, RET, RFNG, RFX4, RGS14, RICTOR, RNASET2, RNF114, RPL13A, RPL22, RPL29, RUNX2, RYK, S100A10, S100B, SBF1, SCAMP1, SCG5, SCUBE2, SDC4, SDCCAG8, SERPINF1, SERPING1, SERTAD4, SGO1, SH2D1A, SH2D1B, SH3BGRL2, SH3YL1, SHANK2, SIGLEC1, SIRPA, SIVA1, SKP2, SLC12A2, SLC12A7, SLC1A2, SLC25A10, SLC28A1, SLC29A1, SLC35B4, SLC41A3, SLC6A20, SLC7A5, SLC7A6OS, SLC7A7, SLN, SMIM3, SNRPB2, SNTA1, SNTB2, SNX8, SOAT1, SOX4, SOX9, SPAG6, SPAG9, SPINK1, SPINT1, SPOCD1, SRD5A1, SRGN, SRM, ST3GAL6, ST6GALNAC5, STC2, STING1, STK17B, SURF1, SVEP1, TBC1D5, TBC1D8, TBL1XR1, TCF7, TCIM, TEKT4, TENT5C, TFF3, TGM5, TIMM44, TMED6, TMEM150A, TMEM92, TMPO, TNFAIP2, TNFRSF11B, TNFRSF12A, TNS2, TOB1, TOMM22, TP53INP1, TP63, TREX1, TRIM63, TRIO, TRIP13, TSPAN14, TSPAN7, TST, TTC23, TWF2, UBA3, UBAC2, UBE2C, UBE2K, UBE2L6, UBE3A, UCHL5, UCK2, VAV1, VAX1, VSTM4, WDR19, WIF1, WNT3, WRAP53, WSB2, XDH, YIPF6, YPEL5, YWHAZ, ZBTB43, ZDHHC11, ZDHHC15, ZFP36, ZFP36L1, ZFP64, ZFR, ZNF217, ZNF302, ZNF608, ZNF708

Column: ADVS-8-2101458-s006.xlsx-S_Table_8_1_TCGA-Unnamed_245
Caption: Supporting Table 8.1  Click here for additional data file
Genes (449): AANAT, ABCD3, ACACA, ACADVL, ACOT9, ACSL1, ACTG1, ACTG2, ACTL8, ADAM10, ADD1, ADIRF, AKR1B1, ALOX5AP, ALPL, AMD1, AMMECR1L, ANKLE2, ANKRD1, ANXA3, APOL1, APOL6, AQP3, ARHGAP22, ARHGAP23, ARHGAP6, ARHGEF12, ARPC1A, ARRB1, ASB16, ATF7IP, ATP10B, ATP1B1, ATP5PO, ATP6V0E1, B4GALT5, BARD1, BBOF1, BCAT1, BCHE, BCL2, BCL2L1, BCL2L2, BCL6, BCLAF1, BIRC3, BOK, BRD2, BRD8, BRD9, BRWD1, C11orf24, C1QC, C8A, CA8, CACNA1F, CALCRL, CAMTA1, CAP1, CASTOR1, CAVIN1, CCL3, CCT6A, CD1D, CD2, CD34, CD36, CD40, CD44, CD52, CD55, CD72, CDC25A, CDC37L1, CDC45, CDC50B, CDK19, CDK2AP1, CDK4, CDKN3, CELF1, CENPE, CERS6, CFAP20, CFB, CFH, CFI, CHI3L1, CHRND, CIB1, CMTM7, CNIH1, CNOT9, COL6A1, COMP, CPAMD8, CPLX2, CPNE1, CRIPT, CSE1L, CSMD1, CTDSPL2, CTH, CTSA, CXCL12, CYB5B, CYB5R1, CYB5R3, CYS1, CYTL1, DAZAP2, DDIT4, DDX18, DNAJB12, DNER, DOC2B, DOP1B, DPYD, DSEL, DTL, DTNA, EBF1, EBNA1BP2, EDIL3, EHD1, EHF, EIF2AK3, ELMO3, EMG1, ENKD1, EPM2AIP1, ESRP1, ETFB, ETS1, EVI5, FABP7, FAM168B, FANK1, FBXL5, FBXO8, FCGR3B, FCHO2, FHL1, FKBP4, FKBP7, FKBP8, FOS, FOXN2, FUT4, FYB1, FZD4, GADD45A, GALNT2, GAPVD1, GATAD2A, GCAT, GIGYF2, GNPDA1, GPR161, GPR171, GRK5, GSTM3, GTF2IRD2B, GTSE1, H3-3A, H3C6, H4C6, HAPLN3, HDAC9, HEBP1, HLA-A, HLA-DQA2, HLA-DRB1, HMGB3, HMGCR, HNRNPA1, HOXA1, HOXA4, HYOU1, ID3, IDH3B, IER2, IFI44L, IFIT2, IFT56, IL1B, IL1R1, IMP4, INSRR, ITGBL1, JPH1, KANK2, KCNJ11, KDF1, KHDRBS3, KIF2A, KLF2, KLK10, KPNA6, KRI1, LAMTOR5, LBR, LGALS3BP, LIF, LIMD1, LIME1, LIN7C, LNX1, LPIN2, LRPPRC, LRRC41, LTA4H, MAGED2, MAGEL2, MANSC1, MAPK11, MAPK8, MAPT, MATN2, MBD3L2, MBOAT7, MCAM, MCM2, ME1, MEAK7, MEF2C, MEGF11, MEOX1, METTL18, MFAP4, MFAP5, MFSD2A, MLF2, MLYCD, MMUT, MRPS22, MSMO1, MTHFD1, MUS81, MYEOV, MYG1, MYL1, N4BP2L2, NAT2, NAT9, NDP, NDUFA8, NEBL, NECTIN2, NEFL, NETO2, NFKBIE, NHERF1, NINJ1, NIPBL, NKAIN1, NLRP2, NMU, NPAS1, NPTN, NR2F1, NRGN, NRP1, NSD1, NTSR2, NUB1, NUP107, NUP43, NXF3, NXN, OAS1, OGFOD1, OLAH, OMP, OR11G2, OR4F17, OSMR, OTX2, OXCT1, P3H1, PABPC1L, PAFAH1B3, PALLD, PBX2, PCDH9, PCNA, PCSK1, PCTP, PDIA6, PDK4, PDZD2, PELP1, PEX11B, PFN2, PICK1, PIMREG, PKP2, PLEKHA7, PLLP, PLOD3, PLPP2, PODXL, POLD3, PPM1F, PRLH, PRPS2, PRSS8, PSMA3, PSMD13, PTCD3, PTGFR, PUDP, PUM3, PYCARD, PYCR1, RAB11B, RAB26, RAB3D, RAI14, RALY, RAP1B, RASL10A, RBMS1, RELN, RET, RHOBTB1, RNASET2, RNF31, RNGTT, RORC, RSAD1, RSAD2, SASH1, SEC61A2, SERBP1, SERPINE1, SETBP1, SH3TC1, SHTN1, SIMC1, SIPA1L1, SIRPA, SIX2, SLC19A2, SLC1A1, SLC26A2, SLC2A10, SLC35A3, SLC38A1, SLC38A4, SLC38A5, SLC39A4, SLC39A8, SLC4A11, SLC6A6, SLC7A5, SLK, SLX4IP, SMAD1, SMAD6, SMARCC1, SMC1A, SMC2, SNRNP40, SNX17, SOCS1, SORL1, SPRY2, SPTBN2, SPTLC2, SRM, SRSF4, SSH3, SSR3, ST3GAL5, ST6GAL1, STARD7, STK35, STMN1, STMP1, STXBP2, SUN1, SYBU, SYDE1, SYDE2, SYNE1, TAFA5, TARDBP, TEAD4, TEX30, TFPT, TGM1, TGM6, THAP11, THBS2, THEMIS, TM7SF2, TMEFF1, TMEM106C, TMEM158, TMEM38B, TMEM8B, TMF1, TMIGD1, TMX1, TNNT1, TNPO3, TPX2, TRA2B, TRAF3, TRIAP1, TRIM25, TRIP13, TSLIG3A, TSPAN2, TTC17, TTF2, TWSG1, UBASH3B, UBE2O, UGT2B15, USP1, USP22, VAMP1, VAMP5, VASH1, VPS4B, WDR12, WDR48, WDR74, WNT4, WNT5A, WWC2, XIAP, XPO1, YIPF3, YPEL2, ZBTB14, ZBTB16, ZBTB4, ZCCHC3, ZFP36, ZFP36L1, ZNF17, ZNF23, ZNF274, ZNF318, ZNF641, ZNF827

Column: ADVS-8-2101458-s006.xlsx-S_Table_8_1_TCGA-Unnamed_246
Caption: Supporting Table 8.1  Click here for additional data file
Genes (436): AARS1, ABCB9, ABCC3, ABHD2, ACTR8, ADAM10, ADCY8, ADIRF, ADRA1B, AIMP2, ALOX5AP, ALYREF, AMHR2, ANGPTL6, APEX1, AQP1, ARHGDIA, ARHGEF18, ARHGEF28, ARID4B, ARPC4, ARPC5L, ARRDC2, ASPA, ASPH, ASRGL1, ATOH8, ATP1B2, ATP5F1A, ATP5PD, ATXN7L3, AURKA, AVP, BAALC, BASP1, BAZ1B, BCL2L1, BCOR, BICD2, BMP7, C17orf58, C19orf18, C1orf35, CACNA1S, CACYBP, CALCOCO2, CAP1, CAP2, CASP1, CBX3, CCL25, CCL3L1, CCND3, CCNG2, CD53, CD83, CD9, CDC37L1, CDC6, CDH26, CDK13, CDK19, CDK2, CDK5R1, CDON, CELF1, CENPV, CEP85, CFAP20, CFAP299, CHST2, CLCA1, CLN8, CMTR2, COL1A1, COL1A2, COL4A1, COL6A2, COX7A2, COX8A, CPN2, CRIP1, CRLF1, CSF1R, CWF19L1, CXCL2, CXCL8, CXXC5, CYTIP, DBI, DCPH1, DDIT3, DDR2, DDX21, DDX5, DHRS2, DNAJB2, DSG2, DYNC1LI1, E2F4, ECHS1, ECT2, EDIL3, EDN1, EFCAB3, EFEMP1, EFNB1, EGR1, EIF3A, EIF3F, EIF4EBP2, ELF2, ELP1, ENO1, ENO2, ENPP3, ENTPD2, EPB42, EPS15L1, ERG28, ERLIN2, ERO1A, ETNK1, EVL, EXO1, F2R, FAM13A, FANCI, FASTKD4, FBN3, FBP1, FBXW7, FCGR1A, FEN1, FERMT2, FEZF1, FKBP4, FLRT2, FOXJ3, FSHB, FUNDC2, FYN, GABRR2, GAL, GCH1, GDE1, GDPD5, GGA2, GLI2, GMPR2, GNA13, GNA14, GNAI1, GNG10, GORASP2, GOT1, GOT2, GPN1, GPR88, GSPT2, GSTA4, GYS1, H2BC11, H2BC15, HBA1, HCFC1, HERPUD1, HIPK1, HLA-DQA1, HMGA1, HMGCL, HNRNPF, HNRNPM, HOMER1, HOMER2, HOXA5, HOXB4, HRH3, HSD11B1L, HSP90B1, HSPA9, HSPB8, HYAL2, HYI, IFI16, IFITM2, IGFBP1, IGFBP5, IL1R2, INTS3, ITM2A, ITM2C, ITSN1, JAK1, JRK, KIF23, KIN, KLF5, KRT13, LARP4B, LDHA, LDHB, LGALS3BP, LGALS8, LIF, LIMS1, LMO2, LRAT, LRIF1, LRRC17, LRRC59, LSM14A, LTA, LTC4S, LY6E, LYST, MAP2K1, MAP4K5, MAP7D1, MAPK12, MCM3, MEF2C, METTL1, MFF, MICALL1, MLC1, MMP12, MOGS, MPP1, MPST, MRPL18, MRPS16, MSH4, MT3, MTHFD2, MTMR14, MXI1, MYO1F, MZB1, NAB1, NCAPG, NCOA2, NDRG1, NDST3, NECAP2, NEGR1, NELL2, NFASC, NFKB1, NFKBIZ, NINJ2, NKAPD1, NKIRAS1, NMRK1, NOTCH1, NOTUM, NRAS, NRL, NRP1, NSG1, NSUN4, NT5C2, NTNG1, NUMA1, NUP155, NUPR1, NUSAP1, OLFM1, OR51G2, OR5AU1, OSBP, OSBPL1A, OXR1, P4HA3, P4HB, PABPC1L, PANK1, PARD3B, PCDH1, PCGF5, PDGFC, PDGFRA, PEBP1, PFKM, PHF23, PHYHD1, PIP4K2C, PIP5K1A, PKIG, PLOD3, POGK, POLA1, POLR2I, POSTN, POU2F3, PPM1F, PPM1H, PPP1R3C, PPP2R2D, PPP2R5A, PRC1, PRDX1, PRKAR1A, PRODH, PRPS1, PSAP, PSMD7, PTBP3, PTP4A1, PTPN21, PTPRE, QPRT, RAB11FIP1, RAD1, RASAL2, RBM3, RBPMS, RDX, REST, RFC5, RGS10, RHCG, RNASE4, RNF19A, RNF19B, RPL23, RPL8, RRAS2, RRM2, RSRC1, RUNX2, S1PR3, SCCPDH, SCML1, SCYL2, SEL1L3, SELENOO, SELENOP, SERPINB11, SERPINB5, SF3B3, SIM2, SIRT3, SIX1, SIX6, SKP1, SLC16A1, SLC1A3, SLC22A6, SLC25A28, SLC25A4, SLC25A46, SLC2A3, SLC38A2, SLC40A1, SLC9A1, SLCO3A1, SORD, SOX4, SPAG9, SPRR4, SRGN, SRRT, SRSF2, SRSF7, SSB, SSTR1, SSX2IP, STAMBP, STAP1, STT3A, STX3, SUMO1, SYT11, SYT12, TAF1D, TANC1, TCP1, TENT5C, TES, TGM7, THAP11, TIFA, TIMM44, TIPIN, TJP2, TLR2, TM2D1, TMEM106B, TMEM184A, TMEM259, TNFRSF11B, TNFRSF8, TNRC6A, TPCN1, TPM4, TRA2A, TRIM17, TRIM31, TRMT1L, TRPS1, TSC22D1, TSNAX, TSPAN7, TSPO, TTC39A, TTI2, TUBA3C, TXNDC12, UBALD2, UBE2E3, UBE2Q2, UBE3C, UBL4B, UFD1, UNC5B, URI1, UROD, USP28, VAMP2, VANGL1, VANGL2, VASN, VIM, VWA1, WDR11, WNT10A, WWTR1, YPEL3, YWHAE, YWHAQ, ZDHHC12, ZFP36L2, ZMYND10, ZNF18, ZNF585A

Column: ADVS-8-2101458-s006.xlsx-S_Table_8_1_TCGA-Unnamed_247
Caption: Supporting Table 8.1  Click here for additional data file
Genes (438): AACS, ABCE1, ABHD10, ACER3, ACKR3, ACO1, ACSL1, ACTR2, ADAMTS17, ADCY4, ADCY7, ADGRF5, ADGRL2, ADH5, ADRM1, AGR2, AGTPBP1, AHR, AIMP2, AK1, AKR7A2, ALDH1L1, ALPI, AMD1, AMMECR1, AMT, AMY1B, ANGPT1, ANKRD10, ANO10, ANXA11, ANXA5, AP1G2, APBB2, APPL1, AQP1, ARHGEF3, ARMC12, ASAP2, ASPM, ATP1B3, ATP6AP1, ATP6AP2, ATP6V0A1, BAG3, BAZ1B, BAZ2B, BBOX1, BCAP31, BCAS4, BCL11B, BCL2, BCL2A1, BIRC7, BOP1, BTN2A1, BUB3, C1QL2, CAB39L, CACNA1H, CACNA1I, CACNB1, CAD, CAMK1, CANX, CAPZA2, CASP4, CAVIN2, CCDC122, CCL4, CCN1, CCNF, CCPG1, CD207, CD3G, CD86, CDC37L1, CDC73, CDK1, CDKN1B, CECR2, CENPA, CENPI, CEP55, CERS4, CHMP4A, CHPT1, CIP2A, CITED2, CKLF, CLDN3, CLDN4, CLNK, COL6A3, COPB2, COX8A, CPXM2, CSF2RA, CSNK1D, CST1, CTDSPL2, CTNND1, CYLD, CYP26B1, DCK, DCPS, DCUN1D5, DDB2, DDR1, DDX3X, DHDDS, DNAJB2, DNM2, DOHH, DPY19L4, DTX3L, DXO, DYNC1LI1, DYNC1LI2, EBNA1BP2, EDN2, EDNRB, EEF1E1, EHD2, EIF2AK2, ELANE, EML4, ENC1, ENTPD1, ENY2, ERAP1, ERBB3, ETV5, F2R, FAH, FAM120AOS, FAM81A, FAR1, FCN3, FCRL4, FEZ1, FH, FHL1, FJX1, FKBP11, FLCN, FMOD, FNBP1, FOSL1, FOXM1, FOXN3, FSHR, FZD5, G0S2, GALNT10, GAS2L3, GBP4, GCSH, GGNBP2, GH2, GHR, GJB2, GNA14, GOLT1B, GPD2, GPN3, GPNMB, GPR155, GRB10, GRM7, GSK3B, GTSE1, H2BC11, HABP2, HACD3, HDAC4, HDDC3, HES2, HGS, HMGB3, HMOX1, HNRNPH1, HNRNPK, HOPX, HS6ST1, HSH2D, HTRA3, HYCC1, IER3, IER5L, IFI6, IGFBP4, IL1R1, IL33, INHA, INPP4A, INSIG1, IPO9, IRF4, ITGB5, JPT1, JUNB, KALRN, KBTBD8, KCNK3, KCNMA1, KDM1A, KHSRP, KIAA0040, KIFBP, KMT2E, KRT17, KRT18, KRT8, LACTB, LAMC1, LDB2, LIG3, LPGAT1, LPXN, LRR1, LRRC8D, LRRFIP1, LTA4H, LTB, LY6E, MACROH2A1, MAGEB3, MAGEH1, MAML2, MANF, MAP2K2, MAP3K20, MAP3K5, MAP4K1, MAPKAPK5, MAPRE2, MARCO, MBNL1, MCM3, METTL17, MGP, MLANA, MLC1, MOB3C, MOCOS, MOSPD3, MPL, MRPS27, MRTO4, MSH2, MTAP, MTUS1, MYCBP2, MYL6B, MYO1G, MYO9B, MYOF, MZF1, NAA10, NAA40, NADSYN1, NARF, NAT1, NDST1, NDUFS6, NEBL, NEK3, NFE2L1, NINJ1, NNT, NOTCH3, NR2C2AP, NUDT7, NUP37, OMG, OPA1, OPALIN, OR4M2, OR5AR1, OSGEPL1, OTULINL, OXR1, PADI4, PBX2, PCK2, PCOLCE2, PCYT1B, PEX13, PEX6, PHF20, PHGDH, PHIP, PIK3R5, PIP4K2A, PLA2G12A, PLAU, PLIN3, PLSCR1, PMF1, PML, POLR1A, POLR3A, PPIH, PPP2R3C, PPP4C, PRDX6, PRKAR2A, PRMT1, PROM2, PSMD8, PTPN7, PWWP2B, PYCR1, RAN, RANBP1, RAP1A, RAPGEF5, RASSF2, RCAN1, RCN3, REEP1, RFC4, RGS4, RHBG, RIPOR1, RNASE4, RNF125, RNF19A, RNMT, ROBO1, RPA3, RPL18, RPL36, RPS11, RPS21, RPS6KA1, RRAD, RRAGD, RRP15, RTL3, RXFP3, RXRA, SAC3D1, SAMHD1, SATB1, SC5D, SCCPDH, SEC24B, SECTM1, SELENOW, SERPINA1, SERPINB5, SF3A3, SFXN1, SGCE, SIKE1, SKP2, SLC22A8, SLC30A4, SLC35A3, SLC38A6, SLC41A1, SLC6A15, SLC6A17, SMCO4, SNX21, SOCS4, SORCS1, SPG7, SPINK5, SPOCK2, SPON1, SRGN, SRSF7, SRSF8, SSR4, SSX3, ST3GAL6, STAP1, STAT3, STXBP2, STXBP3, SVBP, SYN1, SYNPO2, TAPT1, TCN2, TCTN2, TET2, TFPI, THBS1, TIMM22, TIMM8A, TIMP1, TIPARP, TM2D2, TMEFF1, TMEM176A, TMEM51, TNFRSF1B, TNIK, TNNT1, TOMM40, TPP1, TRAPPC3, TRIP12, TRUB1, TSC22D1, TST, TTLL12, TUBG1, TWF1, UBA52, UBP1, UCKL1, UNC45A, UPK3A, VDAC3, VIPR2, VPS37D, VTCN1, WNT5A, WRN, XRCC4, YWHAZ, ZBTB10, ZBTB35, ZFP69B, ZMIZ1, ZNF148, ZNF19, ZNF202, ZNF319, ZNF451, ZSWIM7, ZWINT, ZZZ3

Column: ADVS-8-2101458-s006.xlsx-S_Table_8_1_TCGA-Unnamed_248
Caption: Supporting Table 8.1  Click here for additional data file
Genes (438): ABCA2, ABCA3, ABCD3, ACAA1, ACE, ACSL3, ACY1, ADAM10, ADGRA3, AHSA1, AKAP9, ALDH3A1, AMH, AMMECR1, AMOTL2, AMPD2, ANGEL1, ANGPT2, ANXA5, ANXA7, APLF, APLP2, APOBEC1, AQP1, ARF6, ARID3A, ARPC2, ATP5F1D, ATP5IF1, ATP6V1E1, ATR, AXL, B4GALNT4, BBOX1, BCL3, BOLA3, BTN3A2, BTRC, C10orf67, C11orf16, C1QTNF3, C1QTNF6, C7, C7orf57, CACNA1H, CACNA1S, CALR, CAST, CAT, CBFA2T3, CCDC122, CCDC158, CCDC174, CCL25, CCL5, CCM2, CCNB1, CCND1, CCT6B, CD36, CD40, CD96, CDC6, CDH6, CEBPB, CEBPG, CELF4, CELSR3, CENATAC, CEP41, CERK, CFHR2, CFL2, CGNL1, CHD1L, CHD9, CHL1, CHST1, CHST2, CMA1, CMBL, CNIH1, CNTN1, COL19A1, COL4A4, COL5A1, COL6A5, COPS3, CORO1A, CRABP1, CRHR1, CRY2, CRYBG2, CSAD, CSNK2B, CST11, CST3, CTSO, CXADR, CXCL1, CXCL3, CYTH4, DCT, DDAH1, DDX1, DENND4C, DEPTOR, DHRS7, DHRS7C, DICER1, DIO2, DMAP1, DNAJB9, DNAJC10, DNMBP, DPCD, DPYSL2, DTYMK, DUSP22, DUSP23, DUSP7, DYNC1H1, DYNC2I1, EGR2, EIF2S1, ENO2, ENPEP, EPAS1, EPB41, EPB41L5, EPDR1, EPG5, EPHA4, EPS8, ETNK2, EVA1A, F3, FAAH, FAM13A, FAS, FBLN5, FDX1, FERMT1, FLVCR2, FN3K, FNDC4, FOS, FOXG1, FPR1, FRMD4A, FSTL3, FUCA1, FUT6, FZD3, GAD2, GADD45A, GART, GAS1, GAST, GATB, GFI1, GHRHR, GLCE, GLS, GNA15, GOLGA2, GP5, GPAT4, GPR27, GRM1, GTF2H2, GULP1, GYPA, H1-0, H4C3, HERC5, HIGD2A, HJURP, HOMER2, HP1BP3, HPCAL4, HSBP1, HSPA1B, HTATSF1, HYPK, ID1, ID3, IDH3B, IFITM1, IGF1R, IGL, INHBA, INPPL1, IRS1, IRX4, ITGAL, JUP, KCNE1, KCNJ15, KCNN2, KCNN4, KIAA0930, KIF1B, LAMA5, LAPTM4B, LGALS3, LGALSL, LIG1, LIMD1, LIN54, LIPT2, LMBR1, LMBR1L, LOX, LRRC8E, LSM6, LY6E, MAP2K6, MAP3K7CL, MAP4, MASTL, MCOLN3, MDK, ME2, MED27, MGAT2, MIA3, MICAL1, MKRN2, MLC1, MLLT10, MMACHC, MMP16, MMP3, MPZL3, MRPL28, MRPS18A, MS4A2, MSH2, MSI2, MSMB, MSX1, MT1G, MT2A, MTX1, MUSTN1, MXRA5, MYB, MYBL1, MYDGF, MYLIP, MYO6, NAXD, NCR2, NCS1, NDP, NEDD9, NFKB2, NID1, NLK, NOS1, NOX4, NPNT, NR2F6, NR4A1, NSD2, NT5DC3, NTNG2, NUF2, NUP43, NUP62CL, OGFOD3, OR13F1, OR2AE1, OR4F6, OR52A1, ORC2, ORMDL1, OSBPL1A, OTC, OXA1L, PABPN1, PAFAH1B2, PAK1, PCDH12, PDCD4, PDE12, PDLIM5, PERP, PFKM, PFN1, PGCKA1, PHB2, PHYHIPL, PIGV, PIGW, PINK1, PLA2G3, PLCB1, PLXNB2, PNPLA6, POLR1C, POLR2G, PPP2R5C, PRC1, PRDX6, PRICKLE2, PROS1, PRRC1, PRRC2C, PRSS3, PSMB9, PSMD8, PSMD9, PSMG1, PTP4A3, PTPRG, RAC3, RAE1, RASD1, RASSF7, RBBP6, RBM24, RDX, RGMA, RNF144B, RNH1, RPL29, RRP15, SCG2, SCN2A, SEC14L1, SEL1L3, SESN3, SET, SGMS1, SH3KBP1, SHE, SHOC2, SHOX, SIDT2, SKP2, SLC10A7, SLC12A8, SLC1A3, SLC1A4, SLC25A33, SLC2A10, SLC2A2, SLC44A3, SLC4A7, SLC6A15, SMAD7, SMC3, SMPD1, SNX3, SOCS2, SPAG16, SPOCK3, SPRED2, SPRY4, SRSF1, SSBP2, SSX2IP, ST14, ST3GAL2, STAT3, STC2, STEAP3, STRIP1, SUPT20H, SYK, SYN2, SYNE2, SYNPO, SYT3, TACR2, TBC1D22B, TBC1D4, TBC1D9, TCOF1, TEAD2, TFAP2E, TGFB3, TIMP1, TIMP2, TLL2, TMEM259, TMEM67, TMPO, TNFRSF10D, TNFRSF1A, TNIP2, TNS3, TOR1AIP1, TPI1, TRA2A, TRAF5, TRIB1, TRIM13, TRPV2, TSPAN10, TSPAN3, TSPAN5, TSPO, TSPYL5, TTK, TUBA4A, TUFM, TUFT1, UBA7, UBE2C, UBE2T, UBE4A, UBL3, UBR2, UNG, UQCRH, UROC1, USP19, VAPB, VEGFA, VHL, VLDLR, VPS45, VPS54, WIPF1, WNT16, WT1, XPO1, YARS1, ZBTB44, ZNF18, ZNF20, ZNF536, ZNF562, ZNF598, ZNF710

Column: ADVS-8-2101458-s006.xlsx-S_Table_8_1_TCGA-Unnamed_249
Caption: Supporting Table 8.1  Click here for additional data file
Genes (435): ABCD2, ACO1, ACSL3, ACSL5, ACVR1, ADD3, ADIPOQ, ADNP2, ADRA2B, ALG14, ALOX12, AMDHD2, AMZ2, ANK2, ANKRD13D, ANLN, APOL1, APPBP2, ARF3, ARLN, ARRB2, ATP10A, ATP2B1, ATP5F1C, ATP5F1E, ATP5IF1, ATP6V1A, B4GALT1, B4GALT2, BAG6, BAIAP2L1, BAP1, BATF3, BCL2A1, BLOC1S1, BTN3A3, BTRC, BZW1, C10orf95, C19orf53, C1QB, C1orf115, CA1, CACNA1G, CACNA1H, CALML3, CAMSAP2, CAPN9, CAVIN3, CBFA2T2, CCL17, CCL7, CCNC, CCND1, CDC123, CDCA5, CDH4, CDK1, CDK5, CDKN2B, CDKN2C, CEACAM1, CEBPG, CELA2A, CFAP298, CFB, CHAMP1, CHMP1B, CHRNA9, CHST15, CHST3, CIDEC, CLDN23, CLIP2, CLK2, CMC2, COL1A1, COL4A2, COL6A6, COPS4, CRYBA4, CSF2RA, CSRNP1, CST1, CST2, CTDSP2, CTSB, CTSC, CTSF, CTSL, CX3CR1, CXCL2, CXCL5, CYP3A43, DDR2, DIRAS1, DKC1, DMTN, DNAJC9, DNMT1, DUSP9, DUX1, DYNC1H1, DYNLT3, EBP, ECE1, ECM1, EDEM2, EFEMP2, EHBP1L1, EIF2S1, EIF2S2, EIF4E, ELAC2, ELF4, ELL, ENTHD1, EPHA7, EPOR, EPRS1, ERCC1, ERCC3, ESD, ETF1, F11R, FAIM2, FAR1, FBXO44, FEN1, FGFRL1, FKBP6, FNDC1, FOS, FOXQ1, FSTL1, FXR1, G0S2, GADD45G, GAS2L3, GBP7, GCSH, GJC1, GPC6, GPR37, GPX8, GSTM3, GSTP1, H1-0, HBEGF, HBP1, HIKESHI, HJURP, HLA-DRB5, HMGCL, HMGN4, HOXA11, HOXA9, HOXD3, HPCAL1, HPGDS, HSBP1, HSD17B11, HSPB2, ICOSLG, IDI1, IDS, IFTAP, IL13RA1, IL2RA, IL2RB, INCENP, INF2, INHBA, INPP1, INPPL1, INSIG2, IQGAP1, IRAK4, IRX3, ISL2, ITCH, ITGB7, KANK1, KAT6A, KBTBD12, KCNG1, KCNIP1, KCNK1, KCNK3, KIF22, KIF3A, KLF3, KPNA4, KYNU, LAD1, LAMC2, LAPTM4A, LARP7, LDLRAD3, LDOC1, LOX, LPAR3, LPXN, LRRC59, LSR, LTBP2, LTN1, MAD2L1, MAGEL2, MAML1, MAN2B1, MAOB, MAP1B, MAP1LC3A, MAP2, MAS1, MATCAP2, MBNL2, MBOAT2, MCM7, ME3, MED6, MEGF10, MEX3B, MFHAS1, MIEN1, MLC1, MMP14, MPHOSPH6, MRPL50, MRPS12, MRPS30, MS4A3, MS4A6A, MTMR4, MUS81, NADSYN1, NCAM1, NCF2, NCF4, NECTIN3, NEDD4, NETO2, NEUROG3, NEXN, NFIA, NFYB, NIPAL3, NLRP3, NME1, NOP56, NOS2, NPM1, NR5A2, NRARP, NTN4, NTRK2, NUDC, NUDT6, NUMA1, NUP85, NVL, OR4F15, OR51E2, OR6C3, OXSR1, PAIP2B, PAK1, PAK2, PALLD, PARVB, PCBP2, PDGFB, PDGFRB, PER2, PHLDA2, PIP, PKMYT1, PLIN2, PLK1, PLOD2, PLPPR4, PNPLA8, PODXL, POLH, PPARA, PPP1R3C, PPP2R5B, PRDX1, PRIM1, PRKAA2, PRKCZ, PRNP, PSIP1, PSMD10, PTGES2, PTK6, PTPRC, PTRH2, RAB27A, RAB33A, RAB4A, RAP1GDS1, RAP2B, RASEF, RASGRP2, RASL11B, RBM18, RBM20, RHBDD2, RHBDF2, RHOB, RHOF, RIMS3, RNF183, RNF19B, RNF4, ROR2, RP2, RPA2, RPS27, RPS4X, RRBP1, RSAD2, RSL1D1, RTKN2, RWDD2A, S100A1, S100A5, SARDH, SATB2, SAXO6, SBK1, SCRG1, SDE2, SEC14L4, SEC61A2, SEPHS2, SERF1A, SERPINH1, SETD7, SHFL, SKA2, SLC12A2, SLC22A1, SLC2A3, SLC35A3, SLC39A8, SLC46A3, SLC47A1, SLC4A8, SLC75A1, SLC7A10, SLITRK1, SMC3, SNRK, SNRNP25, SOCS2, SOX4, SOX9, SP100, SPA17, SPDL1, SPRED1, SPRR1A, SQLE, SRD5A3, SRPX, SRSF3, SSBP2, SSR1, ST6GALNAC3, STAB1, STOML2, SUB1, SUCO, SYNE1, SYNE4, SYT1, TAF9B, TAGLN2, TAOK1, TBCA, TCF21, TCP1, THEMIS2, TIMM17A, TIMM8A, TIMP3, TIPIN, TKT, TLX2, TM2D3, TMC8, TMCC2, TMEM86B, TMF1, TMTC3, TNFRSF19, TNPO2, TOX4, TPM1, TPM3, TPST2, TRAPPC4, TREH, TRIB1, TRIP13, TXNRD2, UBAP2L, UBE3C, UBL3, UBR3, UQCRB, USP2, VASH1, VAV3, VEGFB, VEGFD, VGLL1, VSIG10, WEE1, WT1, XRN1, ZAP70, ZBTB20, ZBTB24, ZDHHC7, ZEB1, ZMYND11, ZNF23, ZNF281, ZNF454, ZNF512B, ZNF623
